Paper: PMC10353088
Source: Rummagene, which extracts columns of genes from supplementary tables. Genes are given as human symbols even where the study used another organism, and not in the table's order.

Column: 40246_2023_510_MOESM1_ESM.xlsx-S2-Supplementary_Table_S2_List_of_well-evidenced_ClinVar_null_variants_in_genes_with_PVS1_variants_
Caption: of the 55 patients with primary breast and lung cancers is provided in Table **1**  Additional file 1. Table S1: Comparison of breast cancer statuses in EGFR-mutated versus non-EGFR-mutated lung adenocarcinoma patients. Table S2. List of well-evidenced ClinVar null variants in genes with PVS1 variants. Table S3. List of ClinVar variants with the same amino acid change as PS1 variants. Table S4. List of ClinVar variants with the same modified residue as PM5 variants. Table S5. Pathogenicity predictions for various in silico prediction software for PP3 variants. Table S6. Frequency and Fisher's Exact Test results for three case cohorts and two control cohorts, for all pathogenic or likely pathogenic variants from this study. Table S7. Pathways of genes from all pathogenic and likely pathogenic variants in this study. Table S8. List of variants of uncertain significance and their corresponding ACMG/AMP criteria. Table S9. The number of variants of each type detected in each patient with dual primary breast and lung cancer. Table S10. Lack of association between the presence of pathogenic or likely pathogenic variants, and EGFR mutation statuses. Table S11: Cancers and cancer predisposition syndromes in ClinVar and their associated genes
Genes (9): BRCA2, BRIP1, ERCC6, EXT2, FANCA, GATA2, PALB2, RAD51D, WWOX

Column: 40246_2023_510_MOESM1_ESM.xlsx-S5-Supplementary_Table_S5_Pathogenicity_predictions_for_various_in_silico_prediction_software_for_PP3_variants_
Genes (8): BRCA2, BRIP1, EXT2, FANCA, PALB2, RAD51D, TP53, WWOX

Column: 40246_2023_510_MOESM1_ESM.xlsx-S7-Supplementary_Table_S7_Pathways_of_genes_from_all_pathogenic_and_likely_pathogenic_variants_in_this_study_
Genes (16): BRCA2, BRIP1, ERCC6, EXT2, FANCA, FANCI, GATA2, GPC3, KMT2A, MSH2, PALB2, PTEN, RAD51D, TP53, WRN, WWOX

Column: 40246_2023_510_MOESM1_ESM.xlsx-S8-Supplementary_Tables_S8_List_of_variants_of_uncertain_significance_and_their_corresponding_ACMG_AMP_criteria_
Genes (24): BARD1, BLM, BRCA2, CBL, CDH23, DRC9, FANCD2, FANCL, FH, KCNQ1, KMT2D, LZTR1, MLH1, MRE11, MSH2, MSH6, MTOR, MYH8, NTHL1, POLG, POT1, PSEN1, SEC23B, SLX4

Column: 40246_2023_Article_510.pdf-3-Gene
Genes (12): BRIP1, EXT2, FANCA, FANCI, GATA2, GPC3, KMT2A, MSH2, PTEN, TP53, WRN, WWOX

Column: 40246_2023_Article_510.pdf-4-Gene
Genes (10): BRCA2, BRIP1, EXT2, FANCA, GATA2, PALB2, PGBD3, RAD51D, TP53, WWOX

Column: 40246_2023_Article_510.pdf-5-Gene
Genes (6): FANCI, GPC3, KMT2A, MSH2, PTEN, WRN
